Paper: PMC9604948
Source: Rummagene, which extracts columns of genes from supplementary tables. Genes are given as human symbols even where the study used another organism, and not in the table's order.

Column: pone.0276642.s001.xlsx-syn_vs_duc-Gene_Symbol
Caption: of 180 genes was observed in blastocysts from synchronously vs. the asynchronously cleaved embryos (**S1 File**)  Raw data of the transcriptome analysis.(XLSX)  Click here for additional data file
Genes (527): AADAT ABI2 ABI3BP ABL1 ACCSL ACP3 ACSS3 ADAMTS1 ADGRA3 ADGRL4 AFF1 AGK AGPAT1 AGTPBP1 AHR ALDH1A1 ALG13 ALX1 AMMECR1 ANKRD1 ANKRD31 ANO4 ANP32E ANTXR1 AP3M2 APBA1 APBB1 APOA1 AQP3 ARHGAP25 ARHGAP29 ARL13A ARL3 ARL6IP6 ARRB1 ART4 ASCC1 ATF2 ATL2 ATP10D ATP6V1C2 AURKA AVIL BARHL2 BCAP29 BCL9 BEX2 BMP15 BMPR1B BNC2 BOC BPGM BPNT1 BTBD9 BTG4 CABYR CAMTA1 CARM1 CATSPERG CAV2 CBLB CCDC181 CCDC7 CCDC70 CCDC92 CCN1 CCN2 CCNI2 CCNJ CCNQ CCR7 CD164L2 CD200 CDC6 CDCA8 CDH26 CENPL CENPV CERS3 CFAP20 CHL1 CHPT1 CIART CITED1 CKS1B CLIP3 CNEP1R1 CNIH1 CNNM2 CNOT4 CNTNAP1 COG6 COPG2 COX11 CPE CPEB1 CROT CSGALNACT2 CSPG5 CT47B1 CT55 CXCL14 CXCL16 CXCR4 CYB5A CYBRD1 CYP51A1 CYRIA DBX1 DCAF12 DCLRE1A DDHD2 DDX4 DENND2C DERL1 DHCR24 DIMT1 DNAJB4 DNAJB9 DNAJC15 DOCK7 DTNBP1 DUSP10 DUSP6 DUXA DYNLT3 EBF1 ECE1 EDIL3 EFHC1 EFHD1 EIF4E1B EIF4ENIF1 ELAPOR2 ELAVL2 ELL ELOVL4 EOMES EPAS1 EPHA2 ESCO1 ESR2 ETNPPL ETV1 EXTL2 FADS1 FAM117B FAM149A FAM78A FAN1 FANK1 FBN1 FBXO10 FBXO45 FDFT1 FEM1C FETUB FGF16 FKBP7 FLRT3 FMNL2 FMR1NB FOXO1 FOXO3 FRMD4B FRMD5 FST FXYD6 GATA4 GCNA GDAP1 GDF9 GDPD2 GGPS1 GINS4 GJA1 GJC1 GLDC GLIPR1 GNG2 GNGT2 GNL3L GOLT1B GPC4 GPR137B GPR173 GPR4 GPR50 GPX8 GREB1L GSDMC GSTA3 GYG1 H2AC1 H2AC12 H2BC3 H4C4 HACD1 HACD2 HAS2 HCFC2 HEY2 HIF1A HLF HMGB2 HMGCR HMGCS1 HMGN5 HMGXB4 HNRNPH2 HOMEZ HORMAD1 HOXA4 HPGD HSPA4L HSPB8 ID2 ID3 IFIT5 IGSF11 ILDR1 INA INPP1 INSYN2A IVNS1ABP IZUMO1R JAM2 JAZF1 JKAMP JOSD1 KATNAL2 KCNIP4 KCNN3 KCTD9 KDELR3 KHDC3L KIFAP3 KLF12 KLHDC1 KPNA7 KRIT1 KRT5 LAPTM4B LARP6 LDOC1 LEF1 LHFPL3 LHX8 LINGO2 LIPA LMO3 LRP1 LTBP1 LXN LYSMD3 MAB21L2 MAK MALRD1 MAOA MAP3K12 MAP3K13 MAPRE2 MARCHF3 MBD3L3 MBNL2 MCUB ME1 ME2 MEIS1 MFSD2A MGST1 MICAL2 MKKS MLF1 MLLT11 MLN MMP12 MOB1A MRAP2 MRO MSMO1 MSRB3 MSS51 MTF1 MXRA8 MYB MYF5 MYLIP NAMPT NCK1 NDP NDRG1 NEIL3 NEMP1 NIBAN1 NISCH NLRP7 NLRP8 NLRP9 NME7 NOC3L NOSTRIN NPM2 NPNT NPPC NR2F1 NR2F2 NR3C2 NRCAM NREP NRG2 NTN4 NUDCD1 NUDT11 NXT2 ODF4 OOSP1 P3H2 P4HA3 PADI6 PAGE4 PAPOLG PAPSS2 PARP12 PARP8 PCDH8 PDE8A PER1 PEX2 PHF21A PHKA2 PHTF2 PHYHIPL PIGK PIM1 PKIB PLAGL1 PLAU PLAUR PLOD1 PNLDC1 PNO1 PPARG PPARGC1A PPARGC1B PPIF PPP1R14C PRIMPOL PRKAR2B PRKCH PRKD3 PSEN1 PSTPIP2 PTTG1 RAB2B RAB30 RABGEF1 RALB RASGEF1A RASSF2 RBFOX2 RBKS RBM38 RBMS3 RESP18 RGS16 RGS2 RHBDD1 RHEBL1 RHOXF1 RIMKLA RIOK3 RMI1 RNASE1 RND1 RNF11 RNF19B RNF34 ROBO1 ROBO2 RPGRIP1 RRAGC RRAGD RSPO2 RWDD2B S100A5 S1PR1 SAMD12 SAP30 SAXO1 SCARB2 SCD SCG2 SCML2 SCRN2 SEC23A SEC24D SEMA6A SEMA6D SEPTIN1 SERINC1 SFT2D2 SGCE SGMS2 SIAH1 SIGLEC6 SIX1 SKP2 SLC10A1 SLC10A5 SLC17A1 SLC19A2 SLC25A12 SLC25A44 SLC33A1 SLC6A8 SLC7A2 SLCO3A1 SLITRK2 SLPI SMAD5 SMARCA1 SNCA SNRK SNX25 SOCS7 SOHLH2 SORBS2 SORT1 SPATA13 SPG21 SPOP SPRY1 SPRY2 SQOR SRGN SRPX STAC3 STAR STK35 STMN1 STS STX6 SYT11 SYT9 SYTL2 TACC3 TADA1 TANK TBC1D8B TBPL1 TCEAL9 TCL1A TCP11X2 TDP1 TEAD4 TEK TEX13B THBS1 THBS2 TIMP3 TINF2 TMEM106A TMEM106B TMEM163 TMEM164 TMEM176A TMEM233 TMEM37 TNFAIP1 TNFRSF1A TNFRSF9 TOM1L1 TPRG1 TRAM2 TRIB2 TRIM77 TSC22D1 TSPAN5 TSPAN7 TUBE1 TUBG2 TUT7 TWSG1 UBE2W UBLCP1 UHRF1 UPK1B USP1 USP13 USP2 USP3 USP36 USP46 VNN1 WASF3 WDR20 WDR76 WEE2 WSB2 XIAP XPNPEP2 YBX2 YPEL3 ZAP70 ZAR1 ZAR1L ZBTB38 ZC3H12C ZCCHC14 ZDHHC9 ZFP36L2 ZFYVE1 ZMYM3 ZNF184 ZNF280A ZNF346 ZNF385B ZNF41 ZNF436 ZNF462 ZNF614 ZNF674 ZP2 ZP3 ZP4 ZSWIM7

Column: pone.0276642.s001.xlsx-asyn_vs_duc-Unnamed_6
Caption: of 180 genes was observed in blastocysts from synchronously vs. the asynchronously cleaved embryos (**S1 File**)  Raw data of the transcriptome analysis.(XLSX)  Click here for additional data file
Genes (465): ABI2 ABI3BP ABL1 ACADSB ACCSL ACSS3 ADAMTS1 ADGRG6 AGK AHR ALCAM ALG13 ALX1 ANKRD50 ANO4 ANTXR1 APBA1 APOA1 AR ARHGAP25 ARHGAP29 ARL3 ARL4A ARRB1 ARRDC2 ARSJ ASL ATF2 ATXN1 AURKA BARHL2 BBS9 BCL11A BICC1 BMP15 BMPR1B BNC2 BOC BOLL BPGM BTBD9 BTG4 CAMTA1 CCDC181 CCDC7 CCDC88A CCDC92 CCN2 CCNI2 CCNQ CD164L2 CD200 CD38 CDC37L1 CDCA8 CDH26 CDK5R1 CDKN2C CENPV CHL1 CIART CIP2A CKS1B CLDN4 CLIP3 CLTB CNNM2 CNOT4 COMMD10 COPG2 CPEB1 CRABP2 CROT CSGALNACT2 CSNK1D CSPG5 CT55 CXCR4 CYB5A CYBRD1 DAZL DCAF12 DCLK2 DCN DDHD2 DDX25 DENND2C DENND4A DEPDC7 DHX58 DIMT1 DIRAS2 DLC1 DMRT2 DNAJB1 DNAJC15 DOCK7 DUSP10 DUSP19 DUSP5 DUXA EBF1 ECE1 EDIL3 EFHD1 EIF4E1B EIF4ENIF1 ELAPOR2 ELAVL2 ELAVL3 ELL ELL2 ELOVL3 ELOVL4 EOMES ESR2 ETV1 EXTL2 EYA1 FAM110B FAM117B FAM149A FAM171B FANK1 FBN1 FBXO10 FBXO45 FEM1C FETUB FGF16 FKBP6 FKBP7 FOXG1 FOXO1 FRMD4B FRMD5 FST FXYD6 FYN G0S2 GATA4 GCNA GDF9 GDPD2 GJA1 GJC1 GLIPR1 GNAO1 GNG2 GNMT GPC4 GPR137B GPR156 GPR173 GPR50 GPX8 GREB1L GSTA3 GSTM3 H2BC1 H2BC18 H3C11 HAS2 HDAC6 HEY2 HHAT HIF1A HLF HMGB2 HMGXB4 HOMER1 HOMEZ HORMAD1 HOXA4 HSPA4L ID2 ID3 IFIT5 IGK IGSF11 IL1RN ILDR1 INPP1 INSYN2A IVNS1ABP IZUMO1R JAM2 JAZF1 JKAMP JOSD1 KANTR KCNIP4 KCNN3 KHDC3L KITLG KLF12 KLHDC1 KLHL24 KLHL25 KPNA7 KRT5 LDAF1 LEF1 LHFPL3 LHX8 LIN7A LINGO2 LIPA LMO3 LRP1 LRRC40 LRRC8B LTBP1 LXN MAB21L2 MAGEB4 MAGED2 MAGED4B MAK MALRD1 MAOA MAP3K13 MAPRE2 MBD3L3 MBNL2 MCUB ME1 ME2 MEIS1 MEST MFSD2A MGST1 MICAL2 MID1 MLF1 MLLT11 MLLT3 MLN MMD MOS MRO MSS51 MXRA8 MYB MYF5 MYLIP NAMPT NCKAP5 NDP NEIL3 NIBAN1 NISCH NLRP5 NLRP7 NLRP8 NLRP9 NME7 NOSTRIN NOTCH2 NPM2 NPNT NR2F1 NR2F2 NR3C2 NRBP2 NREP NRG2 NTN4 NUDT11 ODF4 OOSP1 ORC5 OSR1 PADI6 PAIP2B PAM PAN2 PAPOLG PAPSS2 PARP12 PARP8 PCDH8 PDE3A PDE4A PDE8A PEG10 PELI1 PER1 PEX2 PHF21A PHKA2 PHTF1 PHYHIPL PLAG1 PLAGL1 PLAUR PLOD1 PLPBP PLSCR4 PLXNA4 PNLDC1 POLI PPARG PPARGC1A PPEF1 PPP1R13B PPP1R14C PPP1R15A PRKAR2B PRKCH PRKD3 PSTPIP2 RAB2B RALB RARRES1 RASGEF1A RASSF2 RBM38 RBMS3 RFK RGS16 RGS2 RHBDD1 RHEBL1 RHPN2 RIMKLA RIMS2 RIOK3 RND1 RNF11 RNF19B RNF34 ROBO1 RPGRIP1 RRAGD RSPO2 SAMD12 SAXO1 SCG2 SCG5 SEC23A SEC24D SEMA6A SEMA6D SEPTIN1 SGCE SGMS2 SH3RF2 SHROOM1 SIAH1 SIX1 SKOR1 SKP2 SLC12A2 SLC16A12 SLC17A1 SLC25A12 SLC25A28 SLC25A44 SLC26A2 SLC6A5 SLC7A2 SLC7A3 SLC7A5 SLCO3A1 SMAD5 SMARCA1 SMC1B SNCA SNRK SNX25 SOCS7 SORBS2 SORT1 SOSTDC1 SPDYC SPG21 SPOP SPRY1 SPRY2 SQOR SRGN SRPX SSH2 STAR STK35 STK38L STMN1 STX6 SUPT20H SVOPL SYT11 SYTL2 TACC3 TAF1A TBC1D8B TBPL1 TCEAL9 TCL1A TDRD7 TEAD4 TEK TENT5A TET3 THAP9 THBS2 TIMP3 TINF2 TMEM106A TMEM163 TMEM176A TMEM176B TMEM233 TMEM37 TMEM60 TNFAIP1 TNFRSF1A TPH1 TPI1 TRIM64 TRIM77 TRPM6 TSC22D1 TSPAN5 TSPAN7 TUBE1 TUBG2 TUT7 TWSG1 UCHL1 UHRF1 UPK1B USP1 USP13 USP2 USP3 USP36 USP44 USP46 USPL1 VNN1 WASF3 WBP2 WDR20 WDR76 WEE2 XPNPEP2 YBX2 YBX3 ZAR1 ZAR1L ZBTB38 ZBTB43 ZC3H12C ZCCHC14 ZFP1 ZFYVE1 ZNF385B ZNF41 ZNF436 ZNF462 ZNF614 ZP2 ZP3 ZP4
